Paper: PMC13558560
Gene lists read by software from the paper's tables and supplementary files (Rummagene). Names were converted to human gene symbols, whatever the organism studied; row order is not kept.

Column: 41598_2026_58051_MOESM1_ESM.docx-0-Gene_symbol
Genes (17): B2M, CASP1, IL18, IL18R1, IL1B, IL1R1, IL6, IL6R, NFKB1, NLRP3, PYCARD, SIRT1, TBP, TLR4, TNFRSF1A, TXNIP, UBC
